Source: Rummagene, which extracts columns of genes from supplementary tables. Genes are given as human symbols even where the study used another organism, and not in the table's order.

Genes (576): CTNNA3, PSMC6, RAB10, EMID1, DRC11, SLC25A26, PPIF, GOLGA3, COL25A1, TSPAN14, MBD1, FBRSL1, FANCA, INTS4, CAPN10, HIP1, PDE3A, CEPT1, CHFR, PDE4D, SLIT2, SSH2, ANKRD6, COL21A1, MFSD11, LCMT1, PABIR3, P4HA1, MAPT, FLOT2, ABI1, SCN3A, WIPI2, FBXL2, VIP, ENDOU, MMS19, KCNMA1, CNKSR1, TNFRSF8, SYTL2, UST, OGDH, ANXA6, FHL1, TRIM3, TAOK1, FAM161A, HP, CAMTA1, ZCCHC7, PIEZO2, ARHGEF12, COL5A1, RAB40C, PCCA, ARGFX, PLPP1, PTPRN2, NUDT3, ADAM15, IRF7, YAP1, BTK, ACTN2, COL17A1, MRPS27, DTNB, MRI1, GFI1B, SPIRE2, RBFOX1, CSNK2A1, RELT, TET1, GTF2I, GMDS, FOXN3, FCMR, GRIA3, CACNA1B, ACBD6, METAP2, GPATCH2L, HID1, GP6, PSMD14, CHD7, DENND4A, NGLY1, AMBP, EIF3J, CD209, PPP1R14D, PPRC1, PGK1, RAB40B, PRR5L, DNAJC7, KCNN3, RUSC1, NRG1, PDE9A, SDAD1, CCDC136, FAR1, CACNB1, TCTN1, SMOC2, MACROH2A1, IGF2BP3, MEAF6, ITSN1, MFSD1, FCGR1A, SNAP25, TPM3, MAP2K5, PDLIM3, EIF2B3, ADAMTS13, VPS8, SLC8A3, MSLN, TACC2, VAMP4, C8orf34, ZNF618, TPM1, DDX19B, GRID2, SP100, SLC8A1, DENND2C, CDCP2, STK39, TCF3, P4HA2, PEBP4, NHERF2, FGFR3, LMBRD1, STK32B, DCC, RAB12, PALLD, GAK, ANKRD36C, ATP8A1, SLC47A1, UCK1, TLK2, RUBCNL, HMGA2, DIS3, NUP54, USP19, SPOCK1, RBM39, FUBP1, CRPPA, FGFR1, COL9A3, COL24A1, WASHC3, CACNA1D, ASCC2, UBR5, ABCA1, EEPD1, NFAM1, CORO7, CHD2, GPLD1, IKZF3, CBFA2T3, RPGRIP1L, CAMK2D, SNX4, CACNA1A, DLG1, DPP6, SLC39A14, YBX3, SCN1A, PDCD6, HEG1, NCBP3, ITGA5, BRCA1, CHEK2, MAPK14, DCN, ELN, TNNT3, SS18L1, RAB18, ABCB10, RAB36, PDLIM7, TCF7L2, KLRC2, ITCH, AP4E1, SIRPB1, PDLIM5, GYPA, TFCP2, EIF3L, CALU, ITGA7, KALRN, PTTG1IP, KCNQ2, COL6A1, SLC7A2, TMEM131L, SCN8A, NUDT6, COPS8, SMCHD1, TRPC4AP, PHKB, HGD, LILRB5, AGRN, HNRNPM, DMBT1, MYL2, VOPP1, SLC41A2, SNX14, DYSF, GOLM2, MEF2A, DLG2, CPNE2, KIF14, OSBPL5, VCL, ACTN4, WDR5, FKBP1A, ZDHHC2, DNAJC15, RAB6A, ACSL6, PADI6, COQ8A, SUGCT, ARL15, FCSK, ARHGEF10L, WNK2, DNMT1, MAP4K3, SRGAP3, HIP1R, SYT14, SPTLC1, DENND1A, DMPK, TMEM87B, LSS, TPK1, ZBTB16, GNAI2, CACNB2, COL4A2, AP2A1, BBS5, PTBP3, SREK1IP1, MEF2B, CYP4F3, MKNK2, TMBIM6, LARP4B, CD55, SCAI, GNAT2, PTPRM, EGFL7, CYBA, ARPC2, DNAH14, IQCK, PDXDC1, MGRN1, PCCB, AGAP1, CACNA1C, D2HGDH, FCHSD2, UXS1, NCOR2, EYA3, CCDC152, GATD1, GNAI3, HSD17B12, KIF5C, MTHFD1L, MICU2, LILRB1, DNAJC1, DDX43, SLC25A3, NEK5, SSBP3, RTN3, CYP4F2, SLC25A21, PSMD1, PHF21A, DCBLD1, PHACTR3, PDLIM2, MCU, CUX1, ECSIT, PNPLA6, ECD, EPCAM, FCGR2C, BTBD9, C16orf95, ADPGK, CHD1, CD99, RAP1GAP, XG, ABCD3, DYM, GRIA2, ZCCHC17, TMED10, LDB3, RANBP10, CPSF3, RBM34, DAZ3, TRAPPC13, LILRA4, SYTL3, SLC4A11, RAD51, EHMT1, IFT20, DYNC1LI1, DNM1, SCN2A, MTCL2, STX3, CRTC1, RASA4, SLC3A2, PIWIL3, NOTCH1, MEF2D, ADK, CLMN, SORBS3, OSTF1, GK, ITSN2, ABR, MFSD8, UBE2E2, SETBP1, WDR37, MAPK10, PRKCE, WDTC1, IL2RB, RYR3, USH1C, MAP2, U2AF1, LSR, REV3L, RGS9, CMIP, TPM2, PSD3, BCAS4, ATG4B, MAN1A1, TCF12, CHCHD6, ADAM23, DSC1, KIF1A, COPS2, GNAO1, CACNA1E, SCN9A, IL21R, FOCAD, WDR46, OSBPL9, SNRNP200, CASTOR2, MAPK8, TMEM123, RAB35, SLIT3, RMC1, DNM2, CCSER1, COL13A1, MYLK4, ZC3H3, NEDD4L, MUC1, GLRA2, PKM, TSEN54, SLC18B1, GRIA1, CHRDL1, AIF1L, ACOX1, PKP2, COL23A1, ZNF354B, FGD6, SLC25A13, MTCL1, CHIC1, DLG3, BCL6, PRAMEF5, VPS53, TRDN, EYA4, UFD1, NPEPL1, NFATC2, DHRSX, MUSTN1, HHAT, COL12A1, ABCC12, IQCB1, TCF4, GAGE13, EXD3, PRCC, KIR2DL2, MS4A4E, UBA5, FMN1, MUC4, TCTA, SBSN, GPR107, MTHFSD, FKBP1B, USP40, CCBE1, CLCN1, PRPSAP1, DAZ1, BCKDHB, CECR2, SORBS1, NAXD, PSMA3, TEAD4, RRBP1, DTNA, BICC1, CYFIP1, TTN, ALG6, FGFR2, CSE1L, SUGT1, COL6A6, ADGRB1, MYO3B, IFT43, ZFYVE21, MEF2C, PEX14, RALGPS1, PCSK4, LEMD1, OBSCN, NEB, ERAL1, SGK3, IGF2BP2, RANGAP1, RAD18, LARP4, SCARA5, VPS13B, ZNF195, ATXN7L2, ENO1, BLOC1S5, GLS, PSG11, RBFOX2, C2orf76, RSRC1, TMEM164, SCYL1, TMEM135, ADH1B, STARD7, SPDYE1, TSFM, PQBP1, SLC7A9, CEP128, SZRD1, MUC17, FTCD, PTPRS, LRP8, RTEL1, CNIH3, COPZ2, DBN1, CDK11B, ANKS3, SUDS3, MDN1, DLG5, ABI3BP, SRPK1, KCNIP2, SH3PXD2A, CALD1, TBC1D19, CEP170, PSMB2, RELCH, COL6A2, SLC25A29, AIFM1, VPS35L, TM2D1, ACAD10, PRODH2, BSCL2, IMPDH1, HEMK1, TGFA, DDX4, GPCPD1, ATXN7L1, MGAM, NEK4, SLC13A3, SLC44A5, ATP10B, MRTFA, HADHB, SCAPER, MACROD2, COA8, AFF3, BAIAP2L1, ZFPM1, SCN5A, MYOM1, IDE, UBASH3B, CSMD2, CCDC61, NETO2, TSC22D4
Column: MSB-13-959-s003.xls-a-Gene_name; MSB-13-959-s006.xlsx-ATLAS-Gene; MSB-13-959-s006.xlsx-Embryonic-Gene; MSB-13-959-s006.xlsx-ENCODE-Gene
Caption: total count of human MXEs by almost an order of magnitude (158–1,399) (Fig 1B, **Dataset EV2**)  Dataset EV2  Click here for additional data file

Genes (573): COL4A2, TBC1D19, PIWIL3, HID1, ECSIT, ACBD6, SUGCT, SSBP3, MTCL1, SPTLC1, DLG3, PHKB, ATP10B, ZNF354B, KIF1A, SNX14, FCHSD2, PSMD1, CACNA1B, TCF12, P4HA1, CLMN, NOTCH1, SUDS3, INTS4, ELN, GRIA2, NRG1, PDE4D, GK, SH3PXD2A, ATXN7L2, MRTFA, COL5A1, MAP4K3, DLG1, HSD17B12, SLC25A26, CCDC152, ASCC2, SLC47A1, TLK2, SORBS1, C8orf34, MAP2, MICU2, ENO1, IKZF3, ABCD3, CCDC61, PDCD6, MRI1, KALRN, AP4E1, WDR37, SBSN, ZCCHC7, DENND4A, LDB3, PTBP3, MEF2A, MFSD11, DDX4, MEAF6, SYTL3, MTCL2, DENND1A, ADAMTS13, FTCD, WIPI2, CD55, SMOC2, PTPRS, SLC18B1, CHIC1, TET1, CAMTA1, PSMD14, DNAJC1, PSG11, LSS, TPK1, DNAJC15, AIF1L, KIF5C, FCMR, STK39, DYNC1LI1, USH1C, ACSL6, DLG5, FBRSL1, TNFRSF8, PRPSAP1, RBFOX2, NCBP3, DSC1, HNRNPM, CHEK2, BEND2, SCN3A, CD209, AIFM1, MAPK10, VPS13B, CASTOR2, MTHFSD, MRPS27, RUBCNL, ADAM23, RASA4, CACNA1E, GOLGA3, IQCK, TRAPPC13, PDE3A, PRKCE, BTBD9, SLC3A2, RSRC1, HEMK1, ITSN2, HIP1R, SCN2A, SCAI, DHRSX, TRPC4AP, OSBPL5, AP2A1, VPS35L, TNNT3, PSMB2, TMED10, TRIM3, RAB10, RBM39, EMID1, HIP1, ABI1, SLC25A13, XG, TPM1, NFAM1, BRCA1, OGDH, PDXDC1, GRIA3, BSCL2, UCK1, P4HA2, EHMT1, SMCHD1, FOCAD, GPR107, SREK1IP1, PSMC6, CNKSR1, SYT14, ITSN1, CUX1, PTPRN2, PIEZO2, SLC7A9, PDLIM7, FMN1, YBX3, NAXD, SCN9A, ZNF195, CACNB2, PHACTR3, FGD6, DMBT1, FCGR2C, GOLM2, CYP4F3, VIP, CRTC1, VOPP1, RAB40B, TSC22D4, KCNQ2, ENDOU, AGRN, DYM, IGF2BP3, CHD1, TPM3, CSNK2A1, NCOR2, OSBPL9, SCARA5, CHD2, EIF3L, BCAS4, CHD7, CLCN1, GNAI2, FOXN3, ABI3BP, DNM1, MS4A4E, COPZ2, EXD3, GRIA1, COL9A3, DCN, RAB35, MCU, HP, TFCP2, SLC25A3, PSD3, PACRG, CEP128, RANGAP1, GAGE13, BCL6, DPP6, PDLIM2, PPP1R14D, LEMD1, PADI6, CCBE1, TCF7L2, COL24A1, SZRD1, RBM34, CPNE2, COQ8A, TMEM131L, BICC1, YAP1, D2HGDH, CYFIP1, COL13A1, DDX43, UBR5, COL6A6, ATG4B, SLC25A21, MYLK4, CHCHD6, BAIAP2L1, BCKDHB, GTF2I, WNK2, PKP2, CEPT1, C16orf95, NHERF2, UBASH3B, VAMP4, MKNK2, SS18L1, RELCH, SSH2, MAPK8, COL17A1, DBN1, SLC4A11, ACTN2, FLOT2, ATXN7L1, HMGA2, ITGA5, LCMT1, UXS1, RAB18, SLC7A2, CDCP2, ADPGK, CALD1, SUGT1, ZFPM1, WDTC1, SLC8A1, GPATCH2L, CDK11B, NEK5, REV3L, SYTL2, USP19, ARHGEF12, RALGPS1, IQCB1, ABCA1, MEF2B, KCNIP2, USP40, NUDT3, CSE1L, STARD7, DCC, MBD1, PSMA3, MFSD8, HHAT, TCF4, GYPA, PKM, CAMK2D, SCYL1, TEAD4, ARHGEF10L, UBA5, NEB, COA8, MYOM1, ANXA6, METAP2, ZNF618, DIS3, GATD1, FKBP1A, WDR46, MGRN1, PHF21A, CACNB1, EPCAM, LARP4B, MUC4, ZCCHC17, VPS53, CAPN10, AGAP1, TSPAN14, RELT, RMC1, PEX14, SLC25A29, GFI1B, GNAT2, ZBTB16, ZDHHC2, MAPK14, DYSF, PCCB, SCN5A, CHFR, RAB6A, SDAD1, SRPK1, NEDD4L, RAD18, ERAL1, CSMD2, DNM2, GNAO1, DENND2C, SCAPER, OSTF1, FCGR1A, PTPRM, CACNA1C, NEK4, KCNN3, EYA3, MUC1, IL2RB, CNIH3, SGK3, MYL2, MFSD1, SLIT3, IMPDH1, DCBLD1, FANCA, EIF3J, MGAM, NGLY1, BBS5, LSR, LILRB1, COL6A1, PLPP1, FBXL2, ARL15, C2orf76, PRODH2, FGFR3, DNAJC7, TMEM164, PCCA, SLC41A2, TTN, TMBIM6, DLG2, FCSK, PABIR3, TACC2, CD99, GLS, MAN1A1, ALG6, RRBP1, LARP4, ADAM15, MAPT, RTN3, TPM2, CCDC136, SORBS3, DRC11, SP100, CTNNA3, GMDS, PNPLA6, PTTG1IP, GNAI3, SRGAP3, SPIRE2, RPGRIP1L, HEG1, TCTN1, LRP8, SNRNP200, ZFYVE21, WDR5, ADK, NUDT6, ABCC12, HADHB, PPIF, PDLIM5, VCL, MYO3B, ITCH, ECD, ABCB10, ANKS3, TMEM123, CACNA1D, EGFL7, SLIT2, ACAD10, U2AF1, KIF14, LMBRD1, EFCAB13, DNMT1, GLRA2, CEP170, COPS2, GP6, RAB12, SCN1A, IFT20, STX3, SPOCK1, PALLD, COL12A1, ARPC2, AFF3, PPRC1, CALU, AMBP, RYR3, ACTN4, SLC39A14, NETO2, TMEM135, TSEN54, UFD1, RGS9, IGF2BP2, RANBP10, EIF2B3, KLRC2, COPS8, MUSTN1, MACROH2A1, IDE, PCSK4, EYA4, ADGRB1, RAB36, CHRDL1, GAK, TM2D1, MUC17, STK32B, VPS8, WASHC3, ITGA7, CBFA2T3, PRCC, ACOX1, MEF2D, ANKRD36C, FGFR1, FGFR2, SLC44A5, DTNA, ABR, COL6A2, DMPK, UST, MTHFD1L, TCF3, SLC13A3, FAM161A, LILRA4, GPLD1, LILRB5, RUSC1, RAB40C, FAR1, RAD51, IFT43, GPCPD1, DDX19B, NFATC2, PGK1, IL21R, FUBP1, NUP54, CMIP, TMEM87B, TGFA, SIRPB1, TCTA, UBE2E2, RTEL1, CYBA, PDE9A, CPSF3, MSLN, SNAP25, DTNB, CORO7, FHL1, PRAMEF5, ADH1B, SPDYE1, ARGFX, RAP1GAP, SETBP1, PEBP4, CYP4F2, CECR2, TAOK1, SNX4, HGD, EEPD1, RBFOX1, TSFM, COL23A1, TRDN, BTK, FKBP1B, ATP8A1, NPEPL1, PDLIM3, IRF7, BLOC1S5, KIR2DL2, CACNA1A, MAP2K5, ZC3H3, CCSER1, PRR5L, GRID2, KCNMA1, PQBP1, SLC8A3, SCN8A, CRPPA, MMS19, DNAH14, MEF2C, OBSCN, MDN1
Column: MSB-13-959-s005.xls-PDB_mapping_data-Gene_name
Caption: we mapped the validated MXEs against the PDB database (Fig 2C, Appendix Fig S22, **Dataset EV4**)  Dataset EV4  Click here for additional data file

Genes (227): TM2D1, MGAM, TRDN, FGFR3, PNPLA6, COPZ2, NGLY1, GRIA3, P4HA1, MYL2, CPNE2, SPTLC1, TCTN1, GPLD1, CACNA1D, GRIA1, ATG4B, ACTN2, NHERF2, ACSL6, FLOT2, FHL1, STX3, CHRDL1, PKP2, SUGT1, DSC1, COL6A1, P4HA2, MAPK10, CYFIP1, DLG3, USP40, C16orf95, AP2A1, SLC39A14, MEF2B, ACTN4, MTHFSD, SLC13A3, SRGAP3, COL21A1, IFT43, IRF7, BCL6, INTS4, DLG1, SNRNP200, SLIT3, CACNA1C, GNAI3, GPCPD1, HID1, ARPC2, SNAP25, PRODH2, CACNA1E, ATP10B, CACNA1B, TPM3, TTN, PPRC1, SCN5A, ENDOU, CHD1, DNM1, TSEN54, GPATCH2L, SLC47A1, CMIP, ANKRD36C, MS4A4E, SLC25A29, NEB, CACNA1A, ITGA7, SCN3A, NPEPL1, PKM, HNRNPM, FCMR, PTPRS, CACNB2, COL12A1, EPCAM, CALU, ABCD3, TPM2, HEMK1, KCNQ2, USH1C, PSMA3, CALD1, FAR1, LRP8, PLPP1, DENND1A, MACROH2A1, OGDH, ITGA5, TNNT3, PHKB, KIF5C, STARD7, PDE3A, KIF1A, CACNB1, IKZF3, KCNIP2, ERAL1, TPM1, WNK2, YAP1, MAPK8, TMEM87B, ANXA6, YBX3, RAB6A, COQ8A, PDXDC1, TCF3, WDR46, SLC7A9, FAM161A, ATP8A1, RELCH, SCN9A, DLG2, ATXN7L2, MYLK4, TSC22D4, VCL, MAP2, ADH1B, CEPT1, LEMD1, OBSCN, ACOX1, GLS, UBE2E2, CHD2, SCYL1, ADPGK, PDLIM3, FTCD, DMBT1, RAB35, FCGR1A, ABI3BP, RBM34, MFSD8, FBRSL1, UFD1, FANCA, LDB3, GNAO1, MACROD2, RAB12, MRTFA, DNM2, TAOK1, RBFOX1, GTF2I, CAPN10, COL25A1, ADAM23, PDLIM5, ELN, HP, GRIA2, RMC1, MFSD1, PPIF, ENO1, COL5A1, SCN2A, RYR3, IDE, FGFR2, LILRB1, SLC25A3, PTTG1IP, SORBS1, EGFL7, WDR5, COL6A2, SIRPB1, FKBP1B, FGFR1, MKNK2, SBSN, IFT20, AMBP, CSMD2, PHF21A, MMS19, SLC7A2, DCN, SPIRE2, CHFR, TMED10, WIPI2, EYA4, CYP4F3, PDLIM7, SLC8A1, SCN8A, GAGE13, NUP54, MEF2D, MAPK14, DIS3, RAB18, IMPDH1, NUDT3, FUBP1, TACC2, SYTL2, U2AF1, CAMK2D, AIFM1, MRI1, SRPK1, SMCHD1, VPS13B, NAXD, MAPT
Column: MSB-13-959-s007.xlsx-ATLAS_GINI-GENE_SYMBOL
Caption: expressed, respectively (adjusted P‐value < 0.05; Fig 3A, Appendix Figs S23–S26, Dataset EV5 and **EV6**)  Dataset EV6  Click here for additional data file

Genes (94): FHL1, ACOX1, NAXD, TPM2, U2AF1, MYO3B, SYTL2, MAPK14, SLC13A3, FGFR2, CCBE1, DLG1, STK32B, P4HA1, CAPN10, TCTN1, SUGT1, EIF2B3, TSEN54, DENND1A, AMBP, PDLIM3, ARGFX, SPOCK1, GLRA2, ADAM23, PADI6, SCN8A, PHF21A, ABI3BP, GPATCH2L, FANCA, TPM1, CHD1, TPM3, TSFM, DNMT1, RAB6A, RBFOX1, TCF3, SLC7A9, ANKRD36C, MACROH2A1, RSRC1, MEF2D, ANKRD6, WDR46, CALU, C16orf95, DNAJC15, PLPP1, PSMA3, BSCL2, NETO2, UBE2E2, PDE3A, CHCHD6, ATP8A1, TCTA, CMIP, IDE, SLIT3, FAR1, WIPI2, YAP1, P4HA2, MTHFSD, PTPRS, LSS, KCNIP2, CACNA1D, SLC25A3, HIP1R, PSMD14, YBX3, PKM, PQBP1, PSMC6, PDLIM7, CTNNA3, GAGE13, EYA4, METAP2, SLC39A14, BCL6, NGLY1, BAIAP2L1, MAP2K5, PPRC1, RELCH, MAPK8, VPS13B, ARPC2, PRAMEF5
Column: MSB-13-959-s007.xlsx-Embryonic_GINI-GENE_SYMBOL
Caption: expressed, respectively (adjusted P‐value < 0.05; Fig 3A, Appendix Figs S23–S26, Dataset EV5 and **EV6**)  Dataset EV6  Click here for additional data file

Genes (211): RMC1, BAIAP2L1, NUDT6, PLPP1, SNAP25, SRPK1, FUBP1, PSMD14, DLG1, RELT, SLC13A3, SLC25A3, MKNK2, MAPK14, ANXA6, KCNIP2, RBFOX1, PDXDC1, FKBP1A, SLC39A14, ARPC2, IL21R, TM2D1, TNFRSF8, NUDT3, COPS2, IGF2BP2, ITGA7, CAPN10, UBE2E2, MAP2, DCN, TPM2, WDR46, TMEM131L, EYA4, CEPT1, DSC1, RAB6A, METAP2, PNPLA6, PRODH2, TTN, SCYL1, STX3, LSR, AP2A1, USP19, ANKRD36C, SBSN, CMIP, CACNA1E, CAMK2D, SCN8A, HNRNPM, ENO1, DMPK, FAR1, PHF21A, MACROH2A1, PTTG1IP, SRGAP3, MFSD8, GNAI2, ANKS3, MAPT, MGRN1, HEMK1, SCN5A, COL25A1, DENND2C, MAPK8, LDB3, MRI1, FLOT2, YBX3, HSD17B12, P4HA2, PTPRS, PSMA3, OSBPL5, PDLIM7, CYBA, U2AF1, WIPI2, CACNA1A, DIS3, FGFR2, FCMR, ATG4B, MTHFSD, CYFIP1, TCTN1, SLC25A29, LILRB1, COL21A1, SLC3A2, FGFR3, IMPDH1, FANCA, COL6A1, SH3PXD2A, SPTLC1, ZNF195, FGFR1, VCL, TGFA, PDLIM3, RTEL1, CHFR, NGLY1, ACTN4, TCF7L2, FBRSL1, MEF2B, WDR5, TSPAN14, PSMD1, USH1C, WDR37, GLS, GNAO1, C16orf95, CACNB1, DMBT1, PDE9A, COL4A2, IDE, CHRDL1, RELCH, WNK2, STARD7, PPIF, HP, NEB, P4HA1, ZC3H3, TPM1, SIRPB1, SCN9A, GATD1, TMBIM6, CEP170, ADPGK, FHL1, COL12A1, DNM2, NPEPL1, ABI3BP, RAB12, RAB35, PHKB, ECSIT, GPATCH2L, IQCB1, CALD1, CALU, CPSF3, GNAI3, OGDH, ERAL1, SLC7A2, TNNT3, CHD2, AMBP, PKM, GAGE13, MFSD1, BRCA1, TCF3, ATXN7L2, DNM1, LRP8, ADAM23, VPS13B, TMEM123, VOPP1, CSMD2, IKZF3, BCL6, IFT43, PQBP1, GTF2I, RUSC1, TMEM87B, ACSL6, DENND1A, NAXD, TSC22D4, WASHC3, KIF1A, DBN1, LSS, ACOX1, ATP8A1, MEF2D, RBM34, UBA5, EXD3, IRF7, NUP54, UFD1, COL5A1, PSMC6, RAB40C, ITGA5, OBSCN, TPM3, SREK1IP1, SYTL2, FKBP1B
Column: MSB-13-959-s007.xlsx-ENCODE_GINI-GENE_SYMBOL
Caption: expressed, respectively (adjusted P‐value < 0.05; Fig 3A, Appendix Figs S23–S26, Dataset EV5 and **EV6**)  Dataset EV6  Click here for additional data file

Genes (29): SCN9A, TPM2, CACNA1C, SLC25A3, GNAI3, TTN, SCN5A, IQCB1, LDB3, MAPT, TPM1, SNRNP200, FGFR1, ACTN4, PNPLA6, FAR1, SNAP25, EPCAM, CACNA1D, FHL1, BSCL2, PCCA, KCNQ2, SCN8A, FGFR2, DNM2, MYL2, ADH1B, FGFR3
Column: MSB-13-959-s008.xls-SNP_only_MXEs-Gene_Name; MSB-13-959-s008.xls-MXE_cluster_containing_SNP-Expr-GENE
Caption: resulting in 35 MXEs (eight newly predicted exons) with 82 pathogenic SNPs (Fig 4A, **Dataset EV7**)  Dataset EV7  Click here for additional data file

Genes (42): CACNA1A, VLDLR, SCN9A, PNPLA6, ERC1, ABLIM2, OBSCN, HIVEP1, KCNN3, ACTN4, TPM1, CACNA1D, SCN8A, ATP1A4, FBN2, SCN2A, ABLIM3, LDLR, FBN1, PFKP, SCN1A, TPM3, ACTN1, SLIT1, CACNA1C, CELF4, SNAP25, ACTN2, SLIT2, CACNA1B, ATE1, HSPG2, KCNMA1, GLRA2, SLIT3, TPM2, MAP2, LRP8, FAR1, CEPT1, TCF7L2, MAPT
Column: MSB-13-959-s011.xls-internal_MXE_human_drosophila_o-Gene_stable_ID; MSB-13-959-s011.xls-internal_MXE_human_drosophila_o-Gene_name
Caption: Drosophila (Hatje & Kollmar, 2013) and human genes containing MXE candidates (Appendix Fig S34, **Dataset EV10**)  Dataset EV10  Click here for additional data file

Paper: PMC5740500
